Source: Rummagene, which extracts columns of genes from supplementary tables. Genes are given as human symbols even where the study used another organism, and not in the table's order.

Genes (5): BNIP3, HMOX1, MT1X, NXN, ROS1
Column: main.pdf-55-Unnamed_1

Genes (5): CD81, GPR157, IGFBP2, MAMDC4, OLFM2
Column: main.pdf-55-Unnamed_3

Genes (8): G6PD, LDHA, PGD, PGLS, PRPS1, RPE, RPIA, SLC16A3
Column: main.pdf-55-PKM

Genes (8): ACO2, DLAT, DLST, FH, IDH1, OGDH, SDHC, SUCLG1
Column: main.pdf-56-PDHA1

Paper: PMC10140800
